Paper: PMC11277042
Gene lists read by software from the paper's tables and supplementary files (Rummagene). Names were converted to human gene symbols, whatever the organism studied; row order is not kept.

Column: ijms-25-07690.nxml-Table_1-Antibody
Genes (8): ANPEP CD44 GYPA ITGB1 NT5E PECAM1 PTPRC THY1

Column: ijms-25-07690.nxml-Table_2-Gene
Genes (8): ALPL COL2A1 HPRT1 MKI67 NANOG RUNX2 SOX2 SOX9
